Paper: PMC12108652
Source: Rummagene, which extracts columns of genes from supplementary tables. Genes are given as human symbols even where the study used another organism, and not in the table's order.

Column: biomolecules-15-00663.nxml-Table_1-Gene
Genes (5): BGLAP CEMP1 GAPDH IBSP RUNX2
